Paper: PMC9870742
Source: Rummagene, which extracts columns of genes from supplementary tables. Genes are given as human symbols even where the study used another organism, and not in the table's order.

Column: TCA-14-320.nxml--Anoikis_related_gene
Caption: criteria, were randomly grouped into a training set (334 patients) and a validation set (**1**)  The prognostic significance of the 16‐gene signatureCDH2PARP1LAMB3ANGPTL4PPARGPAK1CAV1PLATFGF2ITGA8ITGB4HMGA1SLC2A1PLK1TIMP1PBK
Genes (16): ANGPTL4 CAV1 CDH2 FGF2 HMGA1 ITGA8 ITGB4 LAMB3 PAK1 PARP1 PBK PLAT PLK1 PPARG SLC2A1 TIMP1
